Paper: PMC11894109
Gene lists read by software from the paper's tables and supplementary files (Rummagene). Names were converted to human gene symbols, whatever the organism studied; row order is not kept.

Column: 41598_2025_Article_90618.nxml-Table_3-Gene_symbol
Genes (27): ABCG2 ACAA1 ACOX1 AKAP1 ANK3 CDC14A CHPT1 DHRS11 ENTPD5 ETFDH GCOM1 HSD17B11 MGAT4B PCK1 PDPK1 PGRMC1 PXMP2 RUNDC3B SIAH1 SLC26A2 SLC4A4 SNX15 TNNC2 TRAK2 TRHDE VDR VSIG10
